Gene lists read by software from the paper's tables and supplementary files (Rummagene). Names were converted to human gene symbols, whatever the organism studied; row order is not kept.

Genes (11): VPREB1, DNTT, SLC22A16, CLEC11A, CCN2, DBN1, SPRY2, IGFBP7, ZNF423, ERG, FLT3
Column: oncotarget-08-35984.nxml--Unnamed_0
Caption: genes in normal and B-cell ALL using data from the ImmuSort database (http://immusort.bjmu.edu.cn; Table **1**)  Gene expression levels of the selected top 20 genes with differential expressionDNTTC5orf62bGNA15bVPREB1CSRP2bERGFLT3IGFBP7HBEGFbSPRY2RASD1bCPNE2bZNF423FRMD4BbDBN1CLEC11AC19orf77bSLC22A16CTGFCOL5A1b

Paper: PMC5482632
